Gene lists read by software from the paper's tables and supplementary files (Rummagene). Names were converted to human gene symbols, whatever the organism studied; row order is not kept.

Genes (11): ADRA1A, ADRA1B, ADRA1D, ADRA2A, ADRA2B, ADRA2C, ADRB1, ADRB2, ADRB3, GAPDH, TH
Column: ijms-23-15358.nxml--Gene_Symbol
Caption: obtained from Thermo Fisher Scientific (Darmstadt, Hessen, Germany) were used to amplify human ARs (**Table 2**)  The primers used for PCRGAPDHADRA1AADRA1BADRA1DADRA2AADRA2BADRA2CADRB1ADRB2ADRB3TH

Paper: PMC9739018
